Paper: PMC4881891
Source: Rummagene, which extracts columns of genes from supplementary tables. Genes are given as human symbols even where the study used another organism, and not in the table's order.

Column: pone.0156166.s008.docx-0-Gene_symbol
Caption: we further checked two available datasets of gene expression profile in CHB from GEO (**S5 Table**)  Differentially expressed genes involved in TCA cycle, glycine biosynthesis and fatty acid metabolism.(DOCX)  Click here for additional data file
Genes (49): ACAA1, ACAA2, ACACA, ACACB, ACADM, ACADS, ACADSB, ACADVL, ACAT2, ACLY, ACO1, ACO2, ACOX1, ADH1C, ADH4, ADH5, ADH6, AGXT, ALDH1B1, ALDH2, ALDH3A2, ALDH7A1, CPT1A, CYP4A11, CYP4A22, DLAT, DLD, ECI2, EHHADH, FASN, FH, GCDH, GLYCTK, HADH, HADHA, IDH2, IDH3G, PCK1, PDHB, PHGDH, PSAT1, SDHA, SDHB, SDHC, SDHD, SHMT1, SHMT2, SUCLA2, SUCLG2
